Paper: PMC13633639
Gene lists read by software from the paper's tables and supplementary files (Rummagene). Names were converted to human gene symbols, whatever the organism studied; row order is not kept.

Column: 13567_2026_1845_MOESM1_ESM.docx-0-Gene
Genes (8): OR5M11, GAPDH, IL18, NLRP3, IL6, NOX1, MT-CO1, CCL2
